Paper: PMC10646441
Source: Rummagene, which extracts columns of genes from supplementary tables. Genes are given as human symbols even where the study used another organism, and not in the table's order.

Column: Table_1.docx-0-ABL1
Caption: rearrangement and a targeted next-generation DNA sequencing using a panel of 172 genes ( **Table S1**)  Click here for additional data file
Genes (15): ANKRD26, APC, ARID1A, ARID1B, ARID2, ARID5B, ASXL1, ASXL2, ATM, B2M, BCL2, BCL6, BCOR, BCORL1, BIRC3

Column: Table_1.docx-0-BRAF
Caption: rearrangement and a targeted next-generation DNA sequencing using a panel of 172 genes ( **Table S1**)  Click here for additional data file
Genes (15): BRCA1, BRCA2, BRCC3, BTG1, BTK, CALR, CARD11, CBL, CCND1, CCND2, CCND3, CD274, CD28, CD58, CD79A

Column: Table_1.docx-0-CD79B
Caption: rearrangement and a targeted next-generation DNA sequencing using a panel of 172 genes ( **Table S1**)  Click here for additional data file
Genes (15): CDKN1A, CDKN2A, CDKN2B, CDKN2C, CEBPA, CEBPE, CHD8, CIITA, CRBN, CREBBP, CRLF2, CSF1R, CSF3R, CSMD1, CTCF

Column: Table_1.docx-0-CXCR4
Caption: rearrangement and a targeted next-generation DNA sequencing using a panel of 172 genes ( **Table S1**)  Click here for additional data file
Genes (15): DDX3X, DDX41, DHX15, DIS3, DNM2, DNMT3A, ECT2L, EED, EGFR, EGR2, EP300, EPOR, ERBB3, ETNK1, ETV6

Column: Table_1.docx-0-EZH2
Caption: rearrangement and a targeted next-generation DNA sequencing using a panel of 172 genes ( **Table S1**)  Click here for additional data file
Genes (15): FAT1, FBXW7, FLT3, FOXO1, GATA1, GATA2, GATA3, GNA13, HRAS, ID3, IDH1, IDH2, IGLL5, IKZF1, TENT5C

Column: Table_1.docx-0-IKZF3
Caption: rearrangement and a targeted next-generation DNA sequencing using a panel of 172 genes ( **Table S1**)  Click here for additional data file
Genes (15): IL7R, IRF4, JAK1, JAK2, JAK3, KDM6A, KIT, KLF2, KMT2A, KMT2C, KMT2D, KRAS, MAP2K1, MAPK1, MECOM

Column: Table_1.docx-0-MED12
Caption: rearrangement and a targeted next-generation DNA sequencing using a panel of 172 genes ( **Table S1**)  Click here for additional data file
Genes (14): MEF2B, MPL, MYC, MYD88, NF1, NFKB1, NFKB2, NFKBIE, NOTCH1, NOTCH2, NPM1, NRAS, PAX5, PDCD1LG2

Column: Table_1.docx-0-PDGFRA
Caption: rearrangement and a targeted next-generation DNA sequencing using a panel of 172 genes ( **Table S1**)  Click here for additional data file
Genes (15): PDGFRB, PHF6, PIGA, PIK3CA, PIM1, PLCG1, PLCG2, PPM1D, PRDM1, PTEN, PTPN11, PTPRD, RAD21, RAF1, RB1

Column: Table_1.docx-0-RELN
Caption: rearrangement and a targeted next-generation DNA sequencing using a panel of 172 genes ( **Table S1**)  Click here for additional data file
Genes (15): RHOA, RPS15, RUNX1, SAMHD1, SETBP1, SETD2, SF3B1, SH2B3, SMC1A, SMC2, SMC3, SOS1, SPEN, SRP72, SRSF2

Column: Table_1.docx-0-STAG2
Caption: rearrangement and a targeted next-generation DNA sequencing using a panel of 172 genes ( **Table S1**)  Click here for additional data file
Genes (15): STAT1, STAT2, STAT3, STAT4, STAT5A, STAT5B, STAT6, SUZ12, TBL1XR1, TCF3, TET1, TET2, TNFAIP3, TNFRSF14, TP53

Column: Table_1.docx-0-TP63
Caption: rearrangement and a targeted next-generation DNA sequencing using a panel of 172 genes ( **Table S1**)  Click here for additional data file
Genes (11): TP73, TRAF3, TYK2, U2AF1, UNC13D, WT1, XPO1, ZAP70, ZBTB7A, ZMYM3, ZRSR2
